Paper: PMC8907920
Gene lists read by software from the paper's tables and supplementary files (Rummagene). Names were converted to human gene symbols, whatever the organism studied; row order is not kept.

Column: fncel-16-841733.nxml--Gene_symbol
Caption: the timeslots tested, lasting from 3 days to 1 month PFC (Figure 5B and **Table 4**)  Differentially up-regulated genes in the fellow eye surgery group relative to the control group detected by PCR arrayCSF3CXCL9CCL11MIFTNFαIL10CXCL2
Genes (6): CCL11, CSF3, CXCL2, CXCL9, IL10, MIF
